Gene lists read by software from the paper's tables and supplementary files (Rummagene). Names were converted to human gene symbols, whatever the organism studied; row order is not kept.

Genes (10): KRAS, TENT5C, DIS3, FGFR3, PIK3CA, PRDM1, TRAF3, BRAF, ATM, NRAS
Column: bcj201776x1.docx-2-Gene
Caption: Click here for additional data file

Paper: PMC5637106
